Source: Rummagene, which extracts columns of genes from supplementary tables. Genes are given as human symbols even where the study used another organism, and not in the table's order.

Genes (20): S100A1, S100A10, S100A11, S100A12, S100A13, S100A14, S100A16, S100A2, S100A3, S100A4, S100A5, S100A6, S100A7, S100A7A, S100A8, S100A9, S100B, S100G, S100P, S100Z
Column: BMRI2020-4746929.nxml--Unnamed_0
Caption: were overexpressed by 2.591, 2.037, 2.29, 1.951, and 4.911 folds in COAD tissues (see **Table 1**)  The changes in the expression of the S100 family genes at the transcription level between different types of colorectal cancer and colon tissues (Oncomine database)S100A1Colon adenocarcinoma vs. normalColorectal adenocarcinoma vs. normalS100A2Rectal adenocarcinoma vs. normalS100A3S100A4S100A5S100A6S100A7S100A7AS100A2L2S100A8S100A9S100A10S100A11S100A12S100A13S100A14S100A16S100BS100PS100GS100Z

Paper: PMC7718059
